Paper: PMC7263195
Source: Rummagene, which extracts columns of genes from supplementary tables. Genes are given as human symbols even where the study used another organism, and not in the table's order.

Column: supp_gr.255273.119_Supplemental_Tables.xlsx-S10-GTEx-Unnamed_2
Caption: Supplemental Material
Genes (41): ABHD12 APOBR ARHGAP27 ARL17A ARL17B ATP2A1 CRHR1 EIF3C F8A1 FAM3A FMNL1 KANSL1 KLF8 LAGE3 LAT LRRC37A LRRC37A2 MAGEH1 MAPT NFATC2IP NMT1 NPIPB6 NPIPB7 NPIPB9 NSF NUPR1 PLEKHM1 PLXNA3 RABEP2 RRAGB SBK1 SGF29 SH2B1 SPNS1 SPPL2C SULT1A1 SULT1A2 TRO TUFM USP51 WNT3
